Gene lists read by software from the paper's tables and supplementary files (Rummagene). Names were converted to human gene symbols, whatever the organism studied; row order is not kept.

Genes (1627): ABCA1 ABCB1 ABCE1 ABCG1 ABHD5 ABL1 ABL2 ACACB ACBD5 ACE2 ACER2 ACOX1 ACP1 ACSS2 ADAM12 ADAM17 ADAM9 ADH5 ADI1 ADIPOQ ADNP ADRA1A ADRM1 AEN AFP AGBL2 AGER AGGF1 AGO2 AGT AHI1 AHR AHSG AIFM1 AIM2 AK5 AKAP11 AKR1B10 AKT1 AKT1S1 AKT2 AKT3 ALDH1A1 ALDH1A3 ALDH2 AMBRA1 ANAPC10 ANG ANGPT1 ANGPT2 ANGPTL8 ANKDD1A ANTXR2 ANXA1 ANXA2 ANXA2R ANXA7 APEX2 APLN APLNR APOA1 APOE APOL1 APOL6 APP AQP3 AQP5 AR ARG2 ARHGAP24 ARID3A ARL3 ARRB1 ARRB2 ARRDC1 ARSB ASAP1 ASF1A ASIC1 ATF2 ATF4 ATF6 ATG10 ATG101 ATG12 ATG13 ATG14 ATG16L1 ATG16L2 ATG2A ATG2B ATG3 ATG4A ATG4B ATG4C ATG4D ATG5 ATG7 ATG9A ATG9B ATIC ATL2 ATL3 ATM ATOX1 ATP13A2 ATP1A1 ATP5IF1 ATP6AP2 ATP6V1C1 ATP7B ATR ATXN2 ATXN3 ATXN7 AURKA AURKB AVP B4GALT1 BACE1 BAD BAG1 BAG3 BAG5 BAK1 BAMBI BANF1 BAP1 BAX BBC3 BCAS3 BCAT1 BCL2 BCL2A1 BCL2L1 BCL2L10 BCL2L11 BCL6B BCLAF1 BDH2 BECN1 BECN2 BGN BHLHE40 BID BIK BIRC2 BIRC5 BIRC6 BIRC7 BLACAT1 BMF BMI1 BMP4 BMPR1B BMPR2 BMX BNIP3 BNIP3L BOK BPIFB3 BRAF BRCA1 BRD4 BSCL2 BSG BSN BST2 BTLA BTRC C19orf12 C1QBP C1QTNF1 C1QTNF9 C3 C9orf72 CA9 CAAP1 CAB39 CACYBP CALCOCO2 CALR CAMK2A CAMK2G CAMKK2 CAMP CAMSAP2 CANX CAPN1 CAPN2 CAPNS1 CARM1 CASP10 CASP3 CASP7 CASP8 CASP9 CASR CAV1 CAVIN1 CAVIN3 CBX5 CC2D1A CCDC172 CCDC191 CCDC50 CCDC88A CCDC92 CCL2 CCL5 CCN2 CCND1 CCNE1 CCNF CCNG1 CCNY CCPG1 CCR5 CD209 CD24 CD274 CD34 CD36 CD4 CD40 CD40LG CD44 CD46 CD47 CD5L CD82 CD84 CDC14A CDH1 CDH17 CDK1 CDK11B CDK16 CDK4 CDK5RAP3 CDK7 CDKN1A CDKN1B CDKN1C CDKN2A CDX1 CEBPB CELF2 CERKL CERS1 CERS5 CERS6 CFL1 CFLAR CFTR CGAS CHAC2 CHD6 CHEK1 CHEK2 CHKA CHM CHMP1A CHMP1B CHMP2A CHMP2B CHMP3 CHMP4A CHMP4B CHMP4C CHMP5 CHMP6 CHMP7 CHUK CIP2A CISD1 CISD2 CKAP4 CLCN3 CLDN1 CLDN2 CLEC12A CLEC16A CLN3 CLOCK CLPP CLTC CLU CNOT4 CNR2 CNTNAP3 COL18A1 COL1A1 COL6A1 COPS3 COPZ1 COPZ2 CPT1C CPTP CRBN CREBBP CREBRF CREG1 CRHR1 CRHR2 CRIP2 CROCC CRYBA1 CRYZL2P-SEC16B CSDE1 CSF1 CSNK1A1 CSNK2A1 CSNK2A2 CTLA4 CTNNB1 CTSA CTSB CTSC CTSD CTSK CTSL CTSS CTTN CUL3 CUL4A CUL4B CX3CL1 CX3CR1 CXCL12 CXCL17 CXCL2 CXCL8 CXCL9 CXCR3 CXCR4 CXCR6 CYB5A CYLD CYP17A1 CYP19A1 CYP2E1 DAB2 DAB2IP DACT1 DAOA DAP DAPK1 DAPK2 DAPK3 DAPL1 DAXX DAZAP1 DCAF12 DCK DCN DCTN1 DCTPP1 DDIT3 DDIT4 DDR1 DDX46 DDX5 DDX53 DEDD DEF8 DEFB103A DEFB103B DEFB4A DENND3 DEPDC1 DEPDC5 DEPP1 DEPTOR DHRSX DICER1 DIRAS3 DLC1 DLG5 DMPK DMXL2 DNAJA3 DNAJB11 DNAJB6 DNAJC12 DNAJC13 DNM1L DNM2 DNMT1 DNMT3A DRAM1 DRAM2 DRC4 DRC9 DRD2 DRD3 DSC1 DUOX1 DVL1 DVL2 DVL3 DYNLT1 E2F1 E2F2 E2F4 ECSIT EDEM1 EEF1A1 EEF1A2 EEF1E1 EEF2K EGFR EGR1 EHMT2 EI24 EIF2AK2 EIF2AK3 EIF2AK4 EIF2S1 EIF4A3 EIF4E EIF4EBP1 EIF4G1 EIF4G2 EIF4G3 EIF5A EIF5A2 ELAPOR1 ELAPOR2 ELAVL1 ELK3 EMD ENDOG ENG ENTPD1 EP300 EPAS1 EPG5 EPHA1 EPHA2 EPHA7 EPHB2 EPM2A EPS8 ERAS ERBB2 ERCC4 ERN1 ESR1 ESR2 ESRRA ETHE1 ETS1 EVA1A EWSR1 EXOSC2 EZH2 FADD FANCC FAP FAS FAT4 FBP1 FBXL2 FBXL20 FBXL4 FBXO2 FBXO21 FBXO7 FBXW5 FBXW7 FERMT2 FGF21 FGF7 FGFR1 FGFR2 FHIT FIS1 FKBP5 FLCN FLII FLNC FLT1 FLT3 FNBP1L FNDC3A FOLR1 FOSL2 FOXA2 FOXC1 FOXE1 FOXK1 FOXK2 FOXM1 FOXO1 FOXO3 FOXP1 FOXP3 FSCN1 FSTL1 FTH1 FTL FTO FUNDC1 FUNDC2 FUS FUT1 FXYD6 FYCO1 FZD5 GAA GAB1 GABARAP GABARAPL1 GABARAPL2 GAK GAPDH GARS1 GAS1 GAST GATA4 GATAD2A GBA1 GBF1 GCA GFAP GFER GFRA1 GGT1 GHRL GJA1 GJA8 GJB5 GLA GLDC GLI1 GLI3 GLS GLTP GLUD1 GNAI3 GNRHR GOLGA2 GOLGA4 GOLM1 GPER1 GPNMB GPR137 GPR137B GPR183 GPR37 GPRC6A GPSM1 GPT2 GPX1 GPX3 GPX4 GRAMD1A GRB2 GRIN2B GRN GRP GSK3A GSK3B GSTP1 H2AX H3C14 H4C14 HAP1 HAVCR1 HAX1 HCK HCRT HDAC1 HDAC10 HDAC2 HDAC4 HDAC6 HDAC7 HDAC8 HERC1 HERC3 HERPUD1 HES1 HEXIM1 HGF HGS HIF1A HIF1AN HIPK3 HK2 HLA-B HLTF HMBOX1 HMGA2 HMGB1 HMGCS2 HMGN2 HMGN5 HMOX1 HNRNPA1 HNRNPK HOXA10 HOXB13 HOXC6 HOXC9 HPGD HPSE HRAS HSD17B4 HSF1 HSF2 HSP90AA1 HSP90B1 HSPA1B HSPA5 HSPA8 HSPA9 HSPB1 HSPB7 HSPB8 HSPD1 HSPG2 HTR2B HTRA2 HTT HUWE1 HYAL1 HYPK IAPP IBTK ICAM1 ICMT ID1 ID2 ID3 IDO1 IFI16 IFI27 IFI30 IFNB1 IFNG IGF1 IGF2 IGF2BP1 IGF2R IGFBP3 IGFBP5 IKBKB IKBKE IKBKG IL10 IL10RA IL12A IL12B IL13 IL17A IL18 IL1B IL1RN IL23A IL23R IL24 IL2RA IL33 IL36G IL37 IL4 IL6 IL6R IL7R ILF3 ILK ING1 INPP5E INSR IPMK IQSEC2 IRF1 IRF3 IRF8 IRGM IRS1 IRS2 ISG15 ITGA3 ITGA5 ITGB1 ITGB2 ITGB3 ITGB4 ITLN1 ITM2A ITPKB ITPR1 ITPR3 JAK1 JAK2 JMJD6 JUN JUNB KAT2B KAT5 KAT6B KAT8 KCNB1 KCNH2 KCNH7 KCNIP1 KCNN4 KDELR1 KDELR2 KDM1A KDM2B KDM3B KDM4A KDM4B KDR KEAP1 KIF25 KIFC3 KISS1 KIT KITLG KL KLF4 KLF5 KLF9 KLHL20 KLHL22 KLHL3 KLK1 KLK6 KPNA2 KRAS KRT18 KRT8 LACC1 LACRT LAMP1 LAMP2 LAMP3 LAMTOR1 LAMTOR5 LARS1 LATS1 LATS2 LCN2 LDB3 LDHA LDHB LDLR LEP LEPR LETM1 LGALS1 LGALS3 LGALS8 LGALS9 LGMN LHPP LHX2 LILRB1 LITAF LMNA LORICRIN LPA LRBA LRG1 LRP1 LRP6 LRPPRC LRRC25 LRRC4 LRRFIP2 LRRK2 LRSAM1 LTBP1 LYST LZIC M6PR MACC1 MAD1L1 MAGEA3 MAGEA6 MAGED1 MAGT1 MAOA MAP1B MAP1LC3A MAP1LC3B MAP1LC3B2 MAP1LC3C MAP1S MAP2K5 MAP2K7 MAP3K11 MAP3K7 MAP4K3 MAPK1 MAPK14 MAPK15 MAPK3 MAPK8 MAPK9 MAPKAPK2 MAPKAPK3 MAPRE1 MAPT MARCHF2 MARCHF6 MARCHF7 MARCKS MARK2 MAVS MBNL1 MCAM MCL1 MCM7 MCOLN1 MCOLN2 MCOLN3 MDM2 MECOM MECP2 MED19 MEF2A MEFV MET METTL14 METTL3 MFF MFN1 MFN2 MFSD8 MGMT MID2 MIF MITF MKI67 MKNK1 MKNK2 MLH1 MLKL MLST8 MLXIPL MMP1 MMP13 MMP14 MMP2 MMP9 MRTFA MSI2 MST1 MT2A MT3 MTA1 MTCL1 MTCL2 MTCL3 MTDH MTMR14 MTMR3 MTMR4 MTMR8 MTMR9 MTOR MTPAP MUC2 MUC5AC MUL1 MVP MYC MYCBP2 MYD88 MYH11 MYO10 MYO1C MYO6 NACC1 NAMPT NAPA NAT10 NBR1 NCAM1 NCAPD2 NCAPD3 NCOA3 NCOA4 NDRG1 NDRG2 NEDD4 NEDD4L NEFL NEK9 NF1 NFATC1 NFE2 NFE2L2 NFIB NFKB1 NFKBIA NGF NGFR NHERF1 NHLRC1 NIBAN1 NIN NIPBL NKAP NKX2-3 NLRP1 NLRP3 NLRP4 NLRP6 NLRX1 NMI NMT1 NOD1 NOD2 NOP53 NOS2 NOS3 NOTCH1 NOTCH3 NOX4 NPC1 NPC1L1 NPHS2 NPM1 NPR3 NPRL2 NPRL3 NR1D2 NR1H3 NR1H4 NR2C2 NR3C1 NR4A1 NRBF2 NSFL1C NTF4 NTRK1 NUCKS1 NUFIP1 NUMB NUPR1 OFD1 OGT OLA1 OLR1 OPTN ORMDL3 OSBPL1A OSBPL7 OSCP1 OSGIN1 OTUD7B P2RY12 PABPC4 PABPN1 PACRG PADI4 PAK1 PAN3 PAQR3 PARD3 PARK7 PARL PARP1 PAX3 PAX5 PCBP1 PCDH17 PCK2 PCLAF PCYT1A PDCD10 PDCD4 PDCD6IP PDE10A PDE4A PDIA6 PDPK1 PDYN PDZK1IP1 PEA15 PEBP1 PEG3 PELP1 PER1 PEX1 PEX13 PEX2 PEX5 PFKFB3 PFKFB4 PFN1 PGF PGR PGRMC1 PHB1 PHB2 PHF23 PHLDA1 PHLDA2 PHLPP1 PHLPP2 PI4K2A PIAS4 PICALM PIK3C2A PIK3C3 PIK3CA PIK3CB PIK3CG PIK3R2 PIK3R3 PIK3R4 PIKFYVE PIM2 PIM3 PINK1 PIP4K2A PIP4K2B PIP4K2C PIR PKD2 PKLR PKM PLA2G1B PLA2G4A PLA2G5 PLA2R1 PLAC8 PLCD1 PLCE1 PLCG1 PLD1 PLD2 PLEKHF1 PLEKHF2 PLEKHG5 PLEKHM2 PLK1 PLK2 PLK3 PLP2 PLSCR1 PMAIP1 PMEPA1 PML PNO1 PNPLA2 PNPLA5 POLDIP2 POSTN POU5F1 PPAN PPARA PPARD PPARG PPARGC1A PPARGC1B PPIAL4A PPP1CA PPP1R13L PPP1R15A PPP1R3B PPP2CA PPP2R2A PPP2R2B PPP3CA PPT1 PRAM1 PRDX1 PRDX2 PREP PRG4 PRKAA1 PRKAA2 PRKAB1 PRKAG1 PRKCA PRKCB PRKCD PRKCE PRKCG PRKCI PRKCQ PRKCSH PRKD1 PRKDC PRKN PRMT6 PRNP PRODH PROM1 PRPF8 PSAP PSEN1 PSEN2 PSMD10 PSMG3 PTBP1 PTEN PTGER4 PTGES3 PTK2 PTP4A3 PTPA PTPN12 PTPN2 PTPN22 PTPRS PYCARD PYCR2 PYGO2 QDPR RAB12 RAB13 RAB18 RAB1A RAB1B RAB21 RAB23 RAB24 RAB29 RAB30 RAB32 RAB35 RAB37 RAB39A RAB39B RAB3GAP1 RAB3GAP2 RAB3IP RAB41 RAB4A RAB5A RAB7A RAB7B RAB8A RAB9A RABL3 RAC1 RAC3 RACK1 RAD23A RAD51 RAF1 RALB RALYL RARA RARRES1 RARRES2 RASAL2 RASD2 RASIP1 RASSF1 RB1 RB1CC1 RBM8A RBP1 RBPJ RBX1 RCAN1 RCC2 RCHY1 RDH12 RELA RELB RELN RET RETREG1 RETREG3 RGS19 RHEB RICTOR RIGI RIPK1 RIPK2 RIPK3 RMC1 RMDN3 RNASEL RND2 RND3 RNF152 RNF166 RNF168 RNF185 RNF216 RNF41 RNF5 ROCK1 ROCK2 ROS1 RPIA RPL15 RPN2 RPS19 RPS27L RPS6KA3 RPS6KB1 RPTOR RRAGA RRAGB RRAGC RRAGD RUBCN RUBCNL RUNX2 RUNX3 RUSC1 RUSC2 RXRA S100A11 S100A4 S100A8 S100A9 S1PR1 SAMD4A SBF2 SCD SCOC SCRIB SDCBP SDHD SEC16A SEC16B SEC23A SERPINA1 SERPINA3 SERPINA4 SERPINB3 SERPINE1 SERPINF1 SESN1 SESN2 SET SETD2 SGK1 SGK2 SGPP1 SH3BP4 SH3GLB1 SHC1 SHH SIDT2 SIGMAR1 SIK2 SIN3A SIRT1 SIRT2 SIRT3 SIRT4 SIRT5 SIRT6 SIRT7 SIX1 SKIL SKP2 SLC11A1 SLC11A2 SLC16A1 SLC16A3 SLC1A5 SLC25A4 SLC25A46 SLC27A4 SLC29A1 SLC2A1 SLC2A3 SLC2A4 SLC2A8 SLC2A9 SLC33A1 SLC37A4 SLC3A2 SLC5A5 SLC67A1 SLC7A11 SLC7A5 SLIT2 SMAD1 SMAD2 SMAD3 SMAD4 SMAD5 SMAD7 SMARCA4 SMARCB1 SMCR8 SMIM31 SMPD1 SMURF1 SMYD3 SNAI1 SNAP29 SNAPIN SNCA SNPH SNRNP70 SNX10 SNX18 SNX4 SNX5 SOCS1 SOCS3 SOD1 SON SOX18 SOX2 SOX4 SOX5 SP1 SP8 SPAG5 SPARC SPC25 SPECC1 SPG11 SPHK1 SPHK2 SPI1 SPINK1 SPNS1 SPOP SPP1 SPRED2 SQSTM1 SRC SRD5A1 SREBF1 SREBF2 SRMS SRP54 SRPX SRSF3 SSB SSNA1 SSRP1 ST13 STAM STAT1 STAT3 STBD1 STC2 STING1 STK11 STK26 STK38 STK4 STMN1 STUB1 STX17 STX5 SUB1 SULF1 SUMO1 SUPT20H SVIP SYNJ1 SYNPO2 SYT11 SYVN1 TAB2 TAB3 TAF1L TAGLN TARDBP TAX1BP1 TBC1D14 TBC1D15 TBC1D17 TBC1D25 TBC1D5 TBK1 TBKBP1 TCF20 TCF3 TCHP TCTN2 TDRD7 TECPR1 TECPR2 TENT5C TERT TET1 TET2 TFDP3 TFE3 TFEB TFRC TGFB1 TGFB2 TGFBI TGFBR2 TGFBRAP1 TGM2 THBS2 TICAM1 TIGAR TIMM44 TINCR TIPARP TIPE1 TIPE2 TIPRL TJP1 TLK2 TLR2 TLR3 TLR4 TLR7 TLR8 TLR9 TM4SF5 TM9SF1 TMBIM6 TMED10 TMEM100 TMEM150B TMEM192 TMEM208 TMEM230 TMEM39A TMEM41B TMEM59 TMEM74 TMIGD2 TNF TNFAIP3 TNFAIP8 TNFRSF10B TNFRSF1A TNFSF10 TNFSF13B TNNC1 TNRC6C TOLLIP TOM1 TP53 TP53BP2 TP53INP1 TP53INP2 TP63 TP73 TPCN1 TPCN2 TPR TPX2 TRAF2 TRAF3 TRAF4 TRAF6 TRAP1 TRAPPC4 TRAPPC8 TREH TREM1 TREM2 TRIB3 TRIM11 TRIM13 TRIM14 TRIM16 TRIM17 TRIM21 TRIM22 TRIM23 TRIM27 TRIM32 TRIM34 TRIM38 TRIM5 TRIM50 TRIM59 TRIM6 TRIM65 TRIM68 TRIM8 TRIML1 TRIML2 TRPA1 TRPC1 TRPC4 TRPC5 TRPC6 TRPM2 TRPM7 TRPM8 TRPV1 TSC1 TSC2 TSPO TTK TTR TUBA1A TUBGCP4 TUFM TUG1 TXN TXNDC17 TXNDC9 TXNIP U2AF1 UBA6 UBASH3B UBC UBE2A UBE2B UBE2I UBE2Q1 UBE2T UBE2V1 UBE3C UBE4B UBIAD1 UBL4A UBQLN1 UBQLN2 UBQLN4 UCHL1 UCP2 UFL1 UHRF1 ULBP1 ULK1 ULK2 ULK3 UNC13D UNC5A UPF1 USF1 USP10 USP11 USP13 USP14 USP19 USP20 USP22 USP24 USP30 USP33 USP36 USP8 USP9X UVRAG UXT VAMP3 VAMP7 VAMP8 VAPB VCAM1 VCP VDAC1 VDAC2 VDAC3 VEGFA VHL VIM VMA21 VMP1 VPS11 VPS13A VPS13B VPS13C VPS18 VPS29 VPS35 VPS39 VPS51 VRK2 VTCN1 VTI1A VWF WAC WASF3 WASHC1 WDFY3 WDFY4 WDR24 WDR41 WDR45 WDR45B WDR6 WHAMM WIF1 WIPI1 WIPI2 WNK1 WNK2 WNK4 WNT1 WNT3A WNT4 WNT5A WRN WT1 WWOX WWP1 WWTR1 XAF1 XBP1 XDH XIAP XPO1 XRN1 YAP1 YBX1 YEATS4 YWHAQ YWHAZ YY1 ZBTB25 ZBTB38 ZC3H12A ZEB2 ZFP36 ZFPL1 ZFYVE26 ZHX2 ZKSCAN3 ZMPSTE24 ZNF32
Column: Table_5.xlsx-Sheet1-Symbol
Caption: Click here for additional data file

Genes (1662): ABCB1 ABCE1 ABCG1 ABHD5 ABL1 ABL2 ACACB ACBD5 ACE2 ACER2 ACOX1 ACP1 ACSS2 ADAM12 ADAM17 ADAM9 ADH5 ADI1 ADIPOQ ADNP ADRA1A ADRA1D ADRM1 AEN AFP AGBL2 AGER AGGF1 AGO2 AGT AHI1 AHR AHSG AIFM1 AIM2 AK5 AKAP11 AKR1B10 AKT1 AKT1S1 AKT2 AKT3 ALDH1A1 ALDH1A3 ALDH2 AMBRA1 AMH ANAPC10 ANG ANGPT1 ANGPT2 ANGPTL8 ANKDD1A ANTXR1 ANTXR2 ANXA1 ANXA2 ANXA2R ANXA7 APEX1 APEX2 APLN APLNR APOA1 APOE APOL1 APOL6 APP AQP3 AQP5 AR ARG2 ARHGAP24 ARID3A ARID4A ARL3 ARRB1 ARRB2 ARRDC1 ARSB ASAP1 ASF1A ASIC1 ATF2 ATF4 ATF6 ATG10 ATG101 ATG12 ATG13 ATG14 ATG16L1 ATG16L2 ATG2A ATG2B ATG3 ATG4A ATG4B ATG4C ATG4D ATG5 ATG7 ATG9A ATG9B ATIC ATL2 ATL3 ATM ATOX1 ATP13A2 ATP1A1 ATP5IF1 ATP6AP2 ATP6V1C1 ATP7B ATR ATXN2 ATXN3 ATXN7 AURKA AURKB AVP B4GALT1 BACE1 BAD BAG1 BAG3 BAG5 BAK1 BAMBI BANF1 BAP1 BAX BBC3 BCAS3 BCAT1 BCL2 BCL2A1 BCL2L1 BCL2L10 BCL2L11 BCL6B BCLAF1 BDH2 BECN1 BECN2 BGN BHLHE40 BID BIK BIRC2 BIRC5 BIRC6 BIRC7 BMF BMI1 BMP4 BMPR1B BMPR2 BMX BNIP3 BNIP3L BOK BPIFB3 BRAF BRCA1 BRD4 BSCL2 BSG BSN BST2 BTLA BTRC C19orf12 C1QBP C1QTNF1 C1QTNF9 C3 C9orf72 CA9 CAAP1 CAB39 CACYBP CALCOCO2 CALR CAMK2A CAMK2G CAMKK2 CAMP CAMSAP2 CANX CAPN1 CAPN2 CAPNS1 CARM1 CASP10 CASP3 CASP7 CASP8 CASP9 CASR CAV1 CAVIN1 CAVIN3 CBX5 CC2D1A CCDC172 CCDC191 CCDC50 CCDC88A CCDC92 CCL2 CCL5 CCN2 CCND1 CCNE1 CCNF CCNG1 CCNY CCPG1 CCR5 CD209 CD24 CD274 CD34 CD36 CD4 CD40 CD40LG CD44 CD46 CD47 CD5L CD82 CD84 CDC14A CDH1 CDH17 CDK1 CDK11B CDK16 CDK4 CDK5RAP3 CDK7 CDKN1A CDKN1B CDKN1C CDKN2A CDX1 CEBPB CELF2 CERKL CERS1 CERS5 CERS6 CFL1 CFLAR CFTR CGAS CHAC2 CHAMP1 CHD6 CHEK1 CHEK2 CHKA CHM CHMP1A CHMP1B CHMP2A CHMP2B CHMP3 CHMP4A CHMP4B CHMP4C CHMP5 CHMP6 CHMP7 CHUK CIP2A CISD1 CISD2 CKAP4 CLCN3 CLDN1 CLDN2 CLEC12A CLEC16A CLN3 CLOCK CLPP CLTC CLU CNOT4 CNR2 CNTNAP3 COL18A1 COL1A1 COL6A1 COPS3 COPZ1 COPZ2 CPT1C CPTP CRBN CREBBP CREBRF CREG1 CRHR1 CRHR2 CRIP2 CROCC CRYBA1 CSDE1 CSF1 CSNK1A1 CSNK2A1 CSNK2A2 CTLA4 CTNNB1 CTSA CTSB CTSC CTSD CTSK CTSL CTSS CTTN CUL3 CUL4A CUL4B CX3CL1 CX3CR1 CXCL12 CXCL17 CXCL2 CXCL8 CXCL9 CXCR3 CXCR4 CXCR6 CYB5A CYLD CYP17A1 CYP19A1 CYP2E1 DAB2 DAB2IP DACT1 DAND5 DAOA DAP DAPK1 DAPK2 DAPK3 DAPL1 DAXX DAZAP1 DCAF12 DCK DCN DCTN1 DCTPP1 DDIT3 DDIT4 DDR1 DDX46 DDX5 DDX53 DEDD DEF8 DENND3 DEPDC1 DEPDC5 DEPP1 DEPTOR DHRSX DICER1 DIRAS3 DLC1 DLEC1 DLG5 DMPK DMXL2 DNAJA3 DNAJB11 DNAJB6 DNAJC12 DNAJC13 DNM1L DNM2 DNMT1 DNMT3A DNPEP DRAM1 DRAM2 DRC4 DRC9 DRD2 DRD3 DSC1 DUOX1 DVL1 DVL2 DVL3 DYNLL1 DYNLT1 E2F1 E2F2 E2F4 ECSIT EDEM1 EEF1A1 EEF1A2 EEF1E1 EEF2K EGFR EGR1 EHMT2 EI24 EIF2AK2 EIF2AK3 EIF2AK4 EIF2S1 EIF4A3 EIF4E EIF4EBP1 EIF4G1 EIF4G2 EIF4G3 EIF5A EIF5A2 ELAPOR1 ELAPOR2 ELAVL1 ELK3 EMD ENDOG ENG ENTPD1 EP300 EPAS1 EPG5 EPHA1 EPHA2 EPHA7 EPHB2 EPM2A EPS8 ERAS ERBB2 ERCC4 ERN1 ESR1 ESR2 ESRRA ETHE1 ETS1 EVA1A EWSR1 EXOSC2 EZH2 FADD FANCC FAP FAS FASN FAT4 FBP1 FBXL2 FBXL20 FBXL4 FBXO2 FBXO21 FBXO7 FBXW5 FBXW7 FERMT2 FGF21 FGF7 FGFR1 FGFR2 FHIT FIS1 FKBP5 FLCN FLII FLNC FLT1 FLT3 FNBP1L FNDC3A FOLR1 FOSL2 FOXA2 FOXC1 FOXE1 FOXK1 FOXK2 FOXM1 FOXO1 FOXO3 FOXP1 FOXP3 FSCN1 FSTL1 FTH1 FTL FTO FUNDC1 FUNDC2 FUS FUT1 FXYD6 FYCO1 FZD5 FZR1 GAA GAB1 GABARAP GABARAPL1 GABARAPL2 GAK GAPDH GARS1 GAS1 GAST GATA4 GATAD2A GBA1 GBF1 GCA GFAP GFER GFRA1 GGT1 GHRL GJA1 GJA8 GJB5 GLA GLDC GLI1 GLI3 GLS GLTP GLUD1 GNAI3 GNRHR GOLGA2 GOLGA4 GOLM1 GPER1 GPNMB GPR137 GPR137B GPR183 GPR37 GPRC6A GPSM1 GPT2 GPX1 GPX3 GPX4 GRAMD1A GRB2 GRIN2B GRN GRP GSK3A GSK3B GSTP1 H2AX HAP1 HAVCR1 HAX1 HCK HCRT HDAC1 HDAC10 HDAC2 HDAC4 HDAC6 HDAC7 HDAC8 HDAC9 HERC1 HERC3 HERPUD1 HES1 HEXIM1 HGF HGS HIF1A HIF1AN HIPK3 HK2 HLA-B HLTF HMBOX1 HMGA2 HMGB1 HMGCS2 HMGN2 HMGN5 HMOX1 HNRNPA1 HNRNPK HOXA10 HOXB13 HOXC6 HOXC9 HPGD HPSE HRAS HSD17B4 HSF1 HSF2 HSP90AA1 HSP90B1 HSPA1B HSPA5 HSPA8 HSPA9 HSPB1 HSPB7 HSPB8 HSPD1 HSPG2 HTR2B HTRA2 HTT HUWE1 HYAL1 HYPK IAPP IBTK ICAM1 ICMT ID1 ID2 ID3 IDO1 IFI16 IFI27 IFI30 IFNB1 IFNG IGF1 IGF2 IGF2BP1 IGF2R IGFBP3 IGFBP5 IKBKB IKBKE IKBKG IL10 IL10RA IL12A IL12B IL13 IL17A IL18 IL1B IL1RN IL23A IL23R IL24 IL2RA IL33 IL36G IL37 IL4 IL6 IL6R IL7R ILF3 ILK ING1 INPP5E INSR IPMK IQSEC2 IRF1 IRF3 IRF8 IRGM IRS1 IRS2 ISG15 ITGA3 ITGA5 ITGB1 ITGB2 ITGB3 ITGB4 ITLN1 ITM2A ITPKB ITPR1 ITPR3 JAK1 JAK2 JMJD6 JUN JUNB KAT2B KAT5 KAT6B KAT8 KCNB1 KCNH2 KCNH7 KCNIP1 KCNN4 KDELR1 KDELR2 KDM1A KDM2B KDM3B KDM4A KDM4B KDR KEAP1 KIF25 KIFC3 KISS1 KIT KITLG KL KLF4 KLF5 KLF9 KLHL20 KLHL22 KLHL3 KLK1 KLK6 KPNA2 KRAS KRT18 KRT8 LACC1 LACRT LAMP1 LAMP2 LAMP3 LAMTOR1 LAMTOR5 LARS1 LATS1 LATS2 LCN2 LDB3 LDHA LDHB LDLR LEP LEPR LEPROT LETM1 LGALS1 LGALS13 LGALS3 LGALS8 LGALS9 LGALSL LGMN LHPP LHX2 LILRB1 LITAF LMNA LOC102724023 LORICRIN LPA LRBA LRG1 LRP1 LRP6 LRPPRC LRRC25 LRRC4 LRRFIP2 LRRK2 LRSAM1 LTBP1 LYST LZIC M6PR MACC1 MAD1L1 MAGEA3 MAGEA6 MAGED1 MAGI1 MAGT1 MAOA MAP1B MAP1LC3A MAP1LC3B MAP1LC3B2 MAP1LC3C MAP1S MAP2K5 MAP2K7 MAP3K11 MAP3K7 MAP4K3 MAPK1 MAPK14 MAPK15 MAPK3 MAPK8 MAPK9 MAPKAPK2 MAPKAPK3 MAPRE1 MAPT MARCHF2 MARCHF6 MARCHF7 MARCKS MARK2 MAVS MBNL1 MCAM MCL1 MCM7 MCOLN1 MCOLN2 MCOLN3 MDM2 MECOM MECP2 MED19 MEF2A MEFV MET METTL14 METTL3 MFF MFN1 MFN2 MFSD8 MGMT MID2 MIF MITF MKI67 MKNK1 MKNK2 MLH1 MLKL MLST8 MLXIPL MMP1 MMP13 MMP14 MMP2 MMP9 MRTFA MSI2 MST1 MT2A MT3 MTA1 MTCH1 MTCL1 MTCL2 MTCL3 MTDH MTMR14 MTMR3 MTMR4 MTMR8 MTMR9 MTOR MTPAP MUC2 MUC5AC MUL1 MVP MYC MYCBP2 MYD88 MYH11 MYO10 MYO1C MYO1E MYO6 NACC1 NAMPT NANOS2 NANOS3 NAPA NAPSA NAT10 NAT8 NBR1 NCAM1 NCAPD2 NCAPD3 NCOA3 NCOA4 NDRG1 NDRG2 NEDD4 NEDD4L NEFL NEK9 NF1 NFATC1 NFE2 NFE2L2 NFIB NFKB1 NFKBIA NGF NGFR NHERF1 NHLRC1 NIBAN1 NIN NIPBL NKAP NKX2-3 NLRP1 NLRP3 NLRP4 NLRP6 NLRX1 NMI NMT1 NOD1 NOD2 NOP53 NOS2 NOS3 NOTCH1 NOTCH3 NOX4 NPC1 NPC1L1 NPHS2 NPM1 NPR3 NPRL2 NPRL3 NR1D2 NR1H3 NR1H4 NR2C2 NR3C1 NR4A1 NRBF2 NSFL1C NTF4 NTRK1 NUCKS1 NUFIP1 NUMB NUPR1 OFD1 OGT OLA1 OLR1 OPTN ORMDL3 OSBPL1A OSBPL7 OSCP1 OSGIN1 OTUD7B P2RY12 PABPC4 PABPN1 PACRG PADI4 PAK1 PAN3 PAQR3 PARD3 PARK7 PARL PARP1 PAX3 PAX5 PCBP1 PCDH17 PCK2 PCLAF PCYT1A PDCD10 PDCD4 PDCD6IP PDE10A PDE4A PDIA6 PDPK1 PDYN PDZK1IP1 PEA15 PEBP1 PEG3 PELP1 PER1 PEX1 PEX13 PEX2 PEX5 PFKFB3 PFKFB4 PFN1 PGF PGR PGRMC1 PHB1 PHB2 PHF23 PHLDA1 PHLDA2 PHLPP1 PHLPP2 PI4K2A PIAS4 PICALM PIK3C2A PIK3C3 PIK3CA PIK3CB PIK3CG PIK3R2 PIK3R3 PIK3R4 PIKFYVE PIM2 PIM3 PINK1 PIP4K2A PIP4K2B PIP4K2C PIR PITRM1 PKD2 PKLR PKM PKN1 PLA2G1B PLA2G4A PLA2G5 PLA2R1 PLAC8 PLCD1 PLCE1 PLCG1 PLD1 PLD2 PLEKHF1 PLEKHF2 PLEKHG5 PLEKHM2 PLK1 PLK2 PLK3 PLP2 PLPPR2 PLSCR1 PMAIP1 PMEPA1 PML PMPCA PNO1 PNPLA2 PNPLA5 POLDIP2 POSTN POU5F1 PPAN PPARA PPARD PPARG PPARGC1A PPARGC1B PPIAL4A PPP1CA PPP1R13L PPP1R15A PPP1R3B PPP2CA PPP2R2A PPP2R2B PPP3CA PPT1 PRAM1 PRDX1 PRDX2 PREP PRG4 PRKAA1 PRKAA2 PRKAB1 PRKAG1 PRKCA PRKCB PRKCD PRKCE PRKCG PRKCI PRKCQ PRKCSH PRKD1 PRKD2 PRKDC PRKN PRMT6 PRNP PRODH PROM1 PRPF8 PSAP PSEN1 PSEN2 PSMD10 PSMG3 PTBP1 PTEN PTGER4 PTGES3 PTK2 PTP4A3 PTPA PTPN12 PTPN2 PTPN22 PTPRA PTPRS PYCARD PYCR2 PYGO2 QDPR RAB12 RAB13 RAB18 RAB1A RAB1B RAB21 RAB23 RAB24 RAB29 RAB30 RAB32 RAB35 RAB37 RAB39A RAB39B RAB3GAP1 RAB3GAP2 RAB3IP RAB41 RAB43 RAB4A RAB5A RAB7A RAB7B RAB8A RAB9A RABL3 RAC1 RAC3 RACK1 RAD23A RAD51 RAF1 RALB RALYL RARA RARRES1 RARRES2 RASAL2 RASD2 RASIP1 RASSF1 RB1 RB1CC1 RBM8A RBP1 RBPJ RBX1 RCAN1 RCC2 RCHY1 RDH12 RELA RELB RELN RET RETREG1 RETREG3 RGS19 RHEB RICTOR RIGI RIPK1 RIPK2 RIPK3 RMC1 RMDN3 RNASEL RND2 RND3 RNF152 RNF166 RNF168 RNF185 RNF2 RNF216 RNF41 RNF5 ROCK1 ROCK2 ROS1 RPIA RPL15 RPN2 RPS19 RPS27L RPS6KA3 RPS6KB1 RPTOR RRAGA RRAGB RRAGC RRAGD RUBCN RUBCNL RUNX2 RUNX3 RUSC1 RUSC2 RXRA S100A11 S100A4 S100A8 S100A9 S1PR1 SAMD4A SBF2 SCD SCOC SCRIB SDCBP SDHD SEC16A SEC16B SEC23A SERPINA1 SERPINA2 SERPINA3 SERPINA4 SERPINB3 SERPINE1 SERPINF1 SESN1 SESN2 SET SETD2 SFTPA1 SFTPA2 SGK1 SGK2 SGPP1 SH3BP4 SH3GLB1 SHC1 SHH SIDT2 SIGMAR1 SIK2 SIN3A SIRT1 SIRT2 SIRT3 SIRT4 SIRT5 SIRT6 SIRT7 SIX1 SKIL SKP2 SLC11A1 SLC11A2 SLC16A1 SLC16A3 SLC1A5 SLC25A4 SLC25A46 SLC27A4 SLC29A1 SLC2A1 SLC2A3 SLC2A4 SLC2A8 SLC2A9 SLC33A1 SLC37A4 SLC3A2 SLC5A5 SLC67A1 SLC6A4 SLC7A11 SLC7A5 SLIT2 SLTM SMAD1 SMAD2 SMAD3 SMAD4 SMAD5 SMAD7 SMARCA4 SMARCB1 SMCR8 SMIM31 SMPD1 SMURF1 SMYD3 SNAI1 SNAP29 SNAPIN SNCA SNPH SNRNP70 SNX10 SNX18 SNX4 SNX5 SOCS1 SOCS3 SOD1 SON SOX18 SOX2 SOX4 SOX5 SP1 SP8 SPAG5 SPARC SPC25 SPCS2 SPECC1 SPG11 SPHK1 SPHK2 SPI1 SPINK1 SPNS1 SPOP SPP1 SPRED2 SQSTM1 SRC SRD5A1 SREBF1 SREBF2 SRMS SRP54 SRPX SRSF3 SSB SSNA1 SSRP1 ST13 STAM STAT1 STAT3 STBD1 STC2 STING1 STK11 STK26 STK38 STK4 STMN1 STUB1 STX17 STX5 SUB1 SULF1 SUMO1 SUPT20H SVIP SYNJ1 SYNPO2 SYT11 SYVN1 TAB2 TAB3 TAF1L TAGLN TANK TARDBP TAX1BP1 TBC1D14 TBC1D15 TBC1D17 TBC1D25 TBC1D5 TBK1 TBKBP1 TCF20 TCF3 TCF7L1 TCHP TCTN2 TDRD7 TECPR1 TECPR2 TENT5C TERT TET1 TET2 TFDP3 TFE3 TFEB TFRC TGFB1 TGFB2 TGFBI TGFBR2 TGFBRAP1 TGM2 THBS2 TICAM1 TIGAR TIMM44 TINCR TIPARP TIPE1 TIPE2 TIPRL TJP1 TLK2 TLR2 TLR3 TLR4 TLR7 TLR8 TLR9 TM4SF5 TM9SF1 TMBIM6 TMED10 TMEM100 TMEM150B TMEM192 TMEM208 TMEM230 TMEM39A TMEM41B TMEM59 TMEM74 TMIGD2 TNF TNFAIP3 TNFAIP8 TNFRSF10B TNFRSF1A TNFSF10 TNFSF13B TNNC1 TNNI3 TNRC6C TOLLIP TOM1 TP53 TP53BP2 TP53INP1 TP53INP2 TP63 TP73 TPCN1 TPCN2 TPR TPX2 TRAF2 TRAF3 TRAF4 TRAF6 TRAP1 TRAPPC4 TRAPPC8 TREH TREM1 TREM2 TRIB3 TRIM11 TRIM13 TRIM14 TRIM16 TRIM17 TRIM21 TRIM22 TRIM23 TRIM27 TRIM32 TRIM34 TRIM38 TRIM5 TRIM50 TRIM59 TRIM6 TRIM65 TRIM68 TRIM8 TRIML1 TRIML2 TRPA1 TRPC1 TRPC4 TRPC5 TRPC6 TRPM2 TRPM7 TRPM8 TRPV1 TSC1 TSC2 TSPO TSPOAP1 TTK TTR TUBA1A TUBGCP4 TUFM TXN TXNDC17 TXNDC9 TXNIP U2AF1 UBA6 UBASH3B UBC UBE2A UBE2B UBE2I UBE2Q1 UBE2T UBE2V1 UBE3C UBE4B UBIAD1 UBL4A UBQLN1 UBQLN2 UBQLN4 UCHL1 UCP2 UFL1 UHRF1 ULBP1 ULK1 ULK2 ULK3 UNC13D UNC5A UPF1 USF1 USP10 USP11 USP13 USP14 USP19 USP20 USP22 USP24 USP30 USP32 USP33 USP36 USP8 USP9X UVRAG UXT VAMP3 VAMP7 VAMP8 VAPB VCAM1 VCP VDAC1 VDAC2 VDAC3 VEGFA VHL VIM VMA21 VMP1 VPS11 VPS13A VPS13B VPS13C VPS18 VPS29 VPS35 VPS39 VPS51 VRK2 VTCN1 VTI1A VWF WAC WASF3 WASHC1 WDFY3 WDFY4 WDR24 WDR41 WDR45 WDR45B WDR6 WHAMM WIF1 WIPI1 WIPI2 WNK1 WNK2 WNK4 WNT1 WNT3A WNT4 WNT5A WRN WT1 WWOX WWP1 WWTR1 XAF1 XBP1 XDH XIAP XPO1 XRN1 YAP1 YBX1 YEATS4 YWHAQ YWHAZ YY1 ZBTB25 ZBTB38 ZC3H12A ZEB2 ZFP36 ZFPL1 ZFYVE26 ZHX2 ZKSCAN3 ZMPSTE24 ZNF32 ZNF823
Column: Table_5.xlsx-rev_homo-ABCA1
Caption: Click here for additional data file

Paper: PMC9530469 (part 2 of 2)
